Paper: PMC10848511
Source: Rummagene, which extracts columns of genes from supplementary tables. Genes are given as human symbols even where the study used another organism, and not in the table's order.

Column: 40001_2024_1678_MOESM2_ESM.pdf-0-VHL; 40001_2024_1678_MOESM2_ESM.pdf-1-VHL
Genes (8): FAT1, TP53, SETD2, PBRM1, LRP1B, ATM, BAP1, MTOR

Column: 40001_2024_1678_MOESM2_ESM.pdf-2-ARID1A
Genes (7): KMT2C, SMARCA4, NOTCH3, KMT2B, PRKD1, ZFHX4, NOTCH1

Column: 40001_2024_1678_MOESM6_ESM.docx-0-Unnamed_0
Genes (22): MDC1, NLRC5, MTOR, BRCA1, BRCA2, ATRX, NOTCH1, ATM, SETD2, KMT2D, SMARCA4, MLH1, PTEN, VHL, PBRM1, MSH6, STAG2, KDM5C, BAP1, ARID1B, ARID1A, TP53

Column: 40001_2024_1678_MOESM7_ESM.docx-0-Unnamed_0
Genes (69): ARID1A, SLC1A3, NAV3, DSCAM, FANCE, KIAA0408, C6, HERC2, ARFGEF1, SLPI, CCDC136, ARAP3, OR10G8, SREBF2, BPIFC, PIAS3, VHL, PAPPA2, TSHZ3, TP53, MAP1B, FKBP9, BAG6, RANBP2, PHACTR1, NEUROD1, MRPL24, TSKS, CCDC91, ITGA10, LRP1, ABCA6, PTEN, ITGAV, TBX6, PCDH12, CR2, EP300, TTN, HEBP1, NRSN2, GRIN2B, FAM151A, GLI1, MTOR, CARD8, ATP2B4, BAP1, DNMT1, NOMO1, KLK1, SMG7, ALOX12, SSX3, CA10, MUC16, EIF3B, PBRM1, C1S, CD4, EPHX4, SEC24C, CACNA1S, XIRP2, MYO3B, SSH2, UNC5C, NAV1, PIGO
